Source: Rummagene, which extracts columns of genes from supplementary tables. Genes are given as human symbols even where the study used another organism, and not in the table's order.

Genes (5): KRT17, KRT18, KRT19, KRT7, KRT8
Column: jci-133-165612-s124.xlsx-Candidate_Genes-Gene; jci-133-165612-s124.xlsx-Candidate_SNPs-Candidate_Gene
Caption: Supplemental table 1

Genes (122): ABL1, AKT1, ALDH1A3, AREG, ATM, BMI1, CALR, CCL11, CCL2, CCL20, CCL5, CCL7, CCL8, CCN2, CCNA2, CCNB1, CCND1, CCNE1, CD44, CDC25C, CDK2, CDK4, CDK6, CDKN1A, CDKN1B, CDKN1C, CDKN2A, CDKN2B, CDKN2C, CDKN2D, CHEK1, CHEK2, CITED2, COL1A1, COL3A1, CREG1, CSF2, CXCL1, CXCL2, CXCL3, CXCL5, E2F1, E2F3, EGR1, EREG, ETS1, ETS2, FGF7, FN1, GADD45A, GDF15, GLB1, GSK3B, HBEGF, HRAS, ID1, IFNG, IGF1, IGF1R, IGFBP3, IGFBP5, IGFBP7, IL11, IL15, IL18, IL1A, IL1B, IL6, IL7, ING1, IRF3, IRF5, IRF7, MAP2K1, MAP2K3, MAP2K6, MAPK14, MDM2, MIF, MMP1, MMP10, MMP13, MMP14, MMP16, MMP2, MMP25, MORC3, MYC, NBN, NFKB1, NOX4, PCNA, PDGFA, PIGF, PIK3CA, PLAT, PLAU, PRKCD, PTEN, RB1, RBL2, SERPINA10, SERPINB2, SERPIND1, SERPINE1, SIRT1, SOD1, SOD2, SPARC, TBX2, TBX3, TERF2, TERT, TGFB1, TGFB1I1, THBS1, THPO, TIMP1, TIMP2, TP53, TWIST1, VIM
Column: jci-133-165612-s125.xlsx-Pathways-Senescence
Caption: Supplemental table 2

Genes (284): ABCF1, ACTA2, ACTN1, ACVR1, ACVR2A, ACVRL1, AHNAK, AMHR2, ANGPTL4, ANXA11, ANXA2, AREG, ARF4, ARPC2, ATF3, ATF4, B2M, BACH1, BAMBI, BAX, BCL2L1, BDNF, BHLHE40, BMP1, BMP2, BMP3, BMP4, BMP5, BMP7, BMPR1A, BMPR1B, BMPR2, BRD2, BTG1, CALM1, CAPNS1, CAPRIN1, CASP8, CCN1, CCND1, CCND2, CCT2, CCT5, CD44, CDC6, CDH1, CDK4, CDKN1A, CDKN1B, CDKN2B, CEACAM1, CEBPB, CFL1, CLDN4, CLIC4, CLU, CNN2, COL1A1, COL1A2, COL4A1, COTL1, COX5A, CREB1, CREBBP, CRYAB, CSRP1, CTNNB1, CTNND1, CTSD, CTSH, CTTN, CYBA, DCN, DDIT4, DDX21, DLX2, DNAJA1, DNAJB6, DNPEP, DUSP1, DYNLL1, E2F4, EEF1A1, ELAVL1, ELK3, EMP1, ENG, EP300, EPCAM, EPHB2, F3, FBLN5, FLNA, FLNB, FN1, FOS, FSTL3, FUBP1, FURIN, GADD45A, GADD45B, GDF5, GNAI2, GNAS, GPRC5A, GSC, GSN, GTF2I, HBEGF, HERPUD1, HES1, HEY1, HMOX1, HNRNPAB, HNRNPC, HSP90AA1, HSPA1A, HSPB1, ICAM1, ID1, ID2, ID3, IER3, IFRD1, IGF1, IGFBP3, IGFBP7, IL6, ILK, INHA, INHBA, ITGA3, ITGAV, ITGB1, ITGB6, JUN, JUNB, JUP, KLF10, KLF2, KRAS, KRT18, KRT19, KRT7, KRT8, LAMB3, LAMC2, LEFTY1, LGALS3, LITAF, LSM2, LSM6, LSR, LTBP1, LTBP2, LTBP4, LY6S, MAP3K7, MAPK14, MAPK8, MBD1, MECOM, MMP11, MMP14, MMP2, MSN, MYC, MYH9, MYL12A, MYL6, MYOD1, NFIB, NFKBIA, NME1, NODAL, NOG, NOP58, NOTCH1, NUPR1, PA2G4, PCBP1, PDGFA, PDGFB, PDLIM7, PGRMC1, PLAU, PLS3, PLSCR1, PMEPA1, PPARA, PPP2R2A, PSMC1, PSMC3, PSMD1, PTGS2, PTHLH, PTK2, PTK2B, RAB18, RAB6A, RAC1, RAD21, RALB, RAP1A, RARA, RASSF1, RBL1, RBM3, RBPMS, RHOA, RHOB, RHOC, RNH1, RRAD, RSU1, RUNX1, S100A10, S100A6, S100A8, SAMHD1, SDC1, SERPINE1, SERPINH1, SHH, SHISA5, SKI, SLC25A4, SMAD1, SMAD2, SMAD3, SMAD4, SMAD5, SMAD6, SMAD7, SMURF1, SNAI1, SOX4, SP1, SPARC, SPHK1, SREBF2, SRI, SRSF2, SRSF3, SRSF6, ST3GAL4, STAT1, TAX1BP3, TGFB1, TGFB1I1, TGFB2, TGFB3, TGFBI, TGFBR1, TGFBR2, TGFBR3, TGFBRAP1, TGIF1, TGM2, THBS1, TIMP2, TIMP3, TNFRSF12A, TNFSF10, TP53, TPM1, TPM2, TPM3, TPM4, TRAF1, TSC22D1, TUBA1A, TUBB2A, TXNIP, TXNRD1, VASP, VCL, VDAC2, VEGFA, WFS1, YBX1, YWHAE, ZWINT, ZYX
Column: jci-133-165612-s125.xlsx-Pathways-TGFβ
Caption: Supplemental table 2

Genes (83): ABL1, APEX1, ATM, ATR, ATRX, BAX, BLM, BRCA1, BRCA2, BRIP1, CDC25A, CDC25C, CDKN1A, CHEK1, CHEK2, DCLRE1A, DDB2, DDIT3, ERCC1, ERCC2, EXO1, FANCA, FANCC, FANCD2, FANCG, FEN1, GADD45A, GADD45G, H2AX, HUS1, LIG1, MBD4, MCPH1, MDC1, MGMT, MIF, MLH1, MLH3, MPG, MRE11, MSH2, MSH3, NBN, NTHL1, OGG1, PARP1, PARP2, PCNA, PMS2, POLE, POLH, POLI, PPM1D, PPP1R15A, PRKDC, PTTG1, RAD1, RAD17, RAD18, RAD21, RAD50, RAD51, RAD51B, RAD51C, RAD52, RAD9A, REV1, RNF8, RPA1, SMC1A, SMC3, SUMO1, TERF1, TOPBP1, TP53, UNG, WRN, XPA, XPC, XRCC1, XRCC2, XRCC3, XRCC6
Column: jci-133-165612-s125.xlsx-Pathways-DNA_damage
Caption: Supplemental table 2

Genes (80): ABL1, AKT1, APAF1, APP, ATG12, ATG16L1, ATG3, ATG5, ATG7, ATP6V1G2, BAX, BCL2, BCL2L1, BCL2L11, BECN1, BIRC2, BIRC3, BMF, CASP1, CASP2, CASP3, CASP6, CASP7, CASP9, CD40, CD40LG, CFLAR, COMMD4, CTSB, CTSS, CYLD, DEFB1, DENND4A, DFFA, DNAAF19, DPYSL4, EIF5B, ESR1, FAS, FASLG, FOXI1, GAA, GADD45A, GALNT5, GRB2, HSPBAP1, HTT, IFNG, IGF1, IGF1R, IRGM, JPH3, KCNIP1, MACO1, MAG, MAP1LC3A, MAPK8, MCL1, NFKB1, NOL3, PARP1, PARP2, PIK3C3, PVR, RAB25, RPS6KB1, S100A7A, SNCA, SPATA2, SQSTM1, SYCP2, TNF, TNFRSF10B, TNFRSF11B, TNFRSF1A, TP53, TRAF2, TXNL4B, ULK1, XIAP
Column: jci-133-165612-s125.xlsx-Pathways-Cell_Death
Caption: Supplemental table 2

Genes (128): ATF6, ATG9B, BAG1, BAG2, BAG3, BAG4, BAG5, CCND1, CCS, CCT2, CCT3, CCT4, CCT5, CCT6A, CCT6B, CCT7, COQ8A, CREB3, CRYAA, CRYAB, CTSD, DAXX, DDIT3, DDIT4, DERL1, DNAJA1, DNAJA2, DNAJA3, DNAJA4, DNAJB1, DNAJB11, DNAJB12, DNAJB13, DNAJB14, DNAJB2, DNAJB5, DNAJB6, DNAJB7, DNAJB9, DNAJC1, DNAJC10, DNAJC11, DNAJC12, DNAJC13, DNAJC14, DNAJC15, DNAJC16, DNAJC17, DNAJC18, DNAJC19, DNAJC21, DNAJC3, DNAJC4, DNAJC5, DNAJC5B, DNAJC7, DNAJC8, DNAJC9, EDEM2, EIF2AK2, EIF2S1, FAF2, FBXO6, HSF1, HSF2, HSF4, HSP90AA1, HSP90AB1, HSP90B1, HSPA14, HSPA1A, HSPA1B, HSPA1L, HSPA2, HSPA4, HSPA4L, HSPA5, HSPA8, HSPA9, HSPB1, HSPB2, HSPB3, HSPB6, HSPB7, HSPB8, HSPD1, HSPE1, HSPH1, JKAMP, MANF, MFN2, OPTN, PDIA2, PDIA3, PDIA4, PFDN1, PFDN2, PPP1R15A, PSMA1, PSMA4, PSMA5, PSMA7, PSMB1, PSMB2, PSMB3, PSMB4, PSMB5, PSMB6, PSMC1, PSMC3, PSMD1, PSMD11, PSMD12, PSMD14, PSMD7, SERP1, SERP2, SERPINH1, SIL1, SQSTM1, TCP1, TGM2, THBS1, TMED2, TMTC4, TOR1A, TRAM1, UBXN4
Column: jci-133-165612-s125.xlsx-Pathways-Proteostasis
Caption: Supplemental table 2

Genes (598): ABCF1, ABL1, ACTA2, ACTN1, ACVR1, ACVR2A, ACVRL1, AHNAK, AKT1, ALDH1A3, AMHR2, ANGPTL4, ANXA11, ANXA2, APAF1, APEX1, APP, AREG, ARF4, ARPC2, ATF3, ATF4, ATF6, ATG12, ATG16L1, ATG3, ATG5, ATG7, ATG9B, ATM, ATP6V1G2, ATR, ATRX, B2M, BACH1, BAG1, BAG2, BAG3, BAG4, BAG5, BAMBI, BAX, BCL2, BCL2L1, BCL2L11, BDNF, BECN1, BHLHE40, BIRC2, BIRC3, BLM, BMF, BMI1, BMP1, BMP2, BMP3, BMP4, BMP5, BMP7, BMPR1A, BMPR1B, BMPR2, BRCA1, BRCA2, BRD2, BRIP1, BTG1, CALM1, CALR, CAPNS1, CAPRIN1, CASP1, CASP2, CASP3, CASP6, CASP7, CASP8, CASP9, CCL11, CCL2, CCL20, CCL5, CCL7, CCL8, CCN1, CCN2, CCNA2, CCNB1, CCND1, CCND2, CCNE1, CCS, CCT2, CCT3, CCT4, CCT5, CCT6B, CCT7, CD40, CD44, CDC25A, CDC25C, CDC6, CDH1, CDK2, CDK4, CDK6, CDKN1A, CDKN1B, CDKN1C, CDKN2A, CDKN2B, CDKN2C, CDKN2D, CEACAM1, CEBPB, CFL1, CFLAR, CHEK1, CHEK2, CITED2, CLDN4, CLIC4, CLU, CNN2, COL1A1, COL1A2, COL3A1, COL4A1, COMMD4, COTL1, COX5A, CREB1, CREB3, CREBBP, CREG1, CRYAA, CRYAB, CSF2, CSRP1, CTNNB1, CTNND1, CTSB, CTSD, CTSH, CTSS, CTTN, CXCL1, CXCL2, CXCL3, CXCL5, CYBA, CYLD, DAXX, DCLRE1A, DCN, DDB2, DDIT3, DDIT4, DDX21, DENND4A, DERL1, DFFA, DNAAF19, DNAJA1, DNAJA2, DNAJA3, DNAJA4, DNAJB1, DNAJB11, DNAJB12, DNAJB13, DNAJB14, DNAJB2, DNAJB5, DNAJB6, DNAJB9, DNAJC1, DNAJC10, DNAJC11, DNAJC12, DNAJC13, DNAJC14, DNAJC15, DNAJC16, DNAJC17, DNAJC18, DNAJC19, DNAJC21, DNAJC3, DNAJC4, DNAJC5, DNAJC5B, DNAJC7, DNAJC8, DNAJC9, DNPEP, DUSP1, DYNLL1, E2F1, E2F3, E2F4, EDEM2, EEF1A1, EGR1, EIF2AK2, EIF2S1, EIF5B, ELAVL1, ELK3, EMP1, ENG, EP300, EPCAM, EPHB2, ERCC1, ERCC2, EREG, ESR1, ETS1, ETS2, EXO1, F3, FAF2, FANCA, FANCC, FANCD2, FANCG, FAS, FASLG, FBLN5, FBXO6, FEN1, FGF7, FLNA, FLNB, FN1, FOS, FSTL3, FUBP1, FURIN, GAA, GADD45A, GADD45B, GADD45G, GALNT5, GDF15, GDF5, GLB1, GNAI2, GNAS, GPRC5A, GRB2, GSK3B, GSN, GTF2I, H2AX, HBEGF, HERPUD1, HES1, HEY1, HMOX1, HNRNPAB, HNRNPC, HRAS, HSF1, HSF2, HSF4, HSP90AA1, HSP90AB1, HSP90B1, HSPA14, HSPA1A, HSPA1B, HSPA1L, HSPA2, HSPA4, HSPA4L, HSPA5, HSPA8, HSPA9, HSPB1, HSPB2, HSPB6, HSPB7, HSPB8, HSPBAP1, HSPD1, HSPE1, HSPH1, HTT, HUS1, ICAM1, ID1, ID2, ID3, IER3, IFRD1, IGF1, IGF1R, IGFBP3, IGFBP5, IGFBP7, IL11, IL15, IL18, IL1A, IL1B, IL6, IL7, ILK, ING1, INHA, INHBA, IRF3, IRF5, IRF7, IRGM, ITGA3, ITGAV, ITGB1, ITGB6, JKAMP, JUN, JUNB, JUP, KLF10, KLF2, KRAS, KRT18, KRT19, KRT7, KRT8, LAMB3, LAMC2, LEFTY1, LGALS3, LIG1, LITAF, LSM2, LSM6, LSR, LTBP1, LTBP2, LTBP4, LY6S, MAG, MANF, MAP1LC3A, MAP2K1, MAP2K3, MAP2K6, MAP3K7, MAPK14, MAPK8, MBD1, MBD4, MCL1, MCPH1, MDC1, MDM2, MECOM, MFN2, MGMT, MIF, MLH1, MLH3, MMP11, MMP14, MMP2, MMP25, MORC3, MPG, MRE11, MSH2, MSH3, MSN, MYC, MYH9, MYL12A, MYL6, NBN, NFIB, NFKB1, NFKBIA, NME1, NOG, NOL3, NOP58, NOTCH1, NOX4, NTHL1, NUPR1, OGG1, OPTN, PA2G4, PARP1, PARP2, PCBP1, PCNA, PDGFA, PDGFB, PDIA2, PDIA3, PDIA4, PDLIM7, PFDN1, PFDN2, PGRMC1, PIGF, PIK3C3, PIK3CA, PLAT, PLAU, PLS3, PLSCR1, PMEPA1, PMS2, POLE, POLH, POLI, PPARA, PPM1D, PPP1R15A, PPP2R2A, PRKCD, PRKDC, PSMA1, PSMA4, PSMA5, PSMA7, PSMB1, PSMB2, PSMB3, PSMB4, PSMB5, PSMB6, PSMC1, PSMC3, PSMD1, PSMD11, PSMD12, PSMD14, PSMD7, PTEN, PTGS2, PTHLH, PTK2, PTK2B, PTTG1, PVR, RAB18, RAB25, RAB6A, RAC1, RAD1, RAD17, RAD18, RAD21, RAD50, RAD51, RAD51C, RAD52, RAD9A, RALB, RAP1A, RARA, RASSF1, RB1, RBL1, RBL2, RBM3, RBPMS, REV1, RHOA, RHOB, RHOC, RNF8, RNH1, RPA1, RPS6KB1, RRAD, RSU1, RUNX1, S100A10, S100A6, S100A7A, S100A8, SAMHD1, SDC1, SERP1, SERP2, SERPINA10, SERPINB2, SERPIND1, SERPINE1, SERPINH1, SHH, SHISA5, SIL1, SIRT1, SKI, SLC25A4, SMAD1, SMAD2, SMAD3, SMAD4, SMAD5, SMAD6, SMAD7, SMC1A, SMC3, SMURF1, SNAI1, SNCA, SOD1, SOD2, SOX4, SP1, SPARC, SPATA2, SPHK1, SQSTM1, SREBF2, SRI, SRSF2, SRSF3, SRSF6, ST3GAL4, STAT1, SUMO1, TAX1BP3, TBX2, TBX3, TCP1, TERF1, TERF2, TGFB1, TGFB1I1, TGFB2, TGFB3, TGFBI, TGFBR1, TGFBR2, TGFBR3, TGFBRAP1, TGIF1, TGM2, THBS1, THPO, TIMP1, TIMP2, TIMP3, TMED2, TMTC4, TNF, TNFRSF10B, TNFRSF11B, TNFRSF12A, TNFRSF1A, TNFSF10, TOPBP1, TOR1A, TP53, TPM1, TPM2, TPM3, TPM4, TRAF1, TRAF2, TRAM1, TSC22D1, TUBA1A, TUBB2A, TXNIP, TXNL4B, TXNRD1, UBXN4, ULK1, UNG, VASP, VCL, VDAC2, VEGFA, VIM, WFS1, WRN, XIAP, XPA, XPC, XRCC1, XRCC2, XRCC3, XRCC6, YBX1, YWHAE, ZWINT, ZYX
Column: jci-133-165612-s128.xlsx-Fig_1D-LPS
Caption: Supporting data values

Genes (603): ABCF1, ABL1, ACTA2, ACTN1, ACVR1, ACVR2A, ACVRL1, AHNAK, AKT1, ALDH1A3, AMHR2, ANGPTL4, ANXA11, ANXA2, APAF1, APEX1, APP, AREG, ARF4, ARPC2, ATF3, ATF4, ATF6, ATG12, ATG16L1, ATG3, ATG5, ATG7, ATG9B, ATM, ATP6V1G2, ATR, ATRX, B2M, BACH1, BAG1, BAG2, BAG3, BAG4, BAG5, BAMBI, BAX, BCL2, BCL2L1, BCL2L11, BDNF, BECN1, BHLHE40, BIRC2, BIRC3, BLM, BMF, BMI1, BMP1, BMP2, BMP3, BMP4, BMP5, BMP7, BMPR1A, BMPR1B, BMPR2, BRCA1, BRCA2, BRD2, BRIP1, BTG1, CALM1, CALR, CAPNS1, CAPRIN1, CASP1, CASP2, CASP3, CASP6, CASP7, CASP8, CASP9, CCL11, CCL2, CCL20, CCL5, CCL7, CCL8, CCN1, CCN2, CCNA2, CCNB1, CCND1, CCND2, CCNE1, CCS, CCT2, CCT3, CCT4, CCT5, CCT6B, CCT7, CD40, CD40LG, CD44, CDC25A, CDC25C, CDC6, CDH1, CDK2, CDK4, CDK6, CDKN1A, CDKN1B, CDKN1C, CDKN2A, CDKN2B, CDKN2C, CDKN2D, CEACAM1, CEBPB, CFL1, CFLAR, CHEK1, CHEK2, CITED2, CLDN4, CLIC4, CLU, CNN2, COL1A1, COL1A2, COL3A1, COL4A1, COMMD4, COTL1, COX5A, CREB1, CREB3, CREBBP, CREG1, CRYAA, CRYAB, CSF2, CSRP1, CTNNB1, CTNND1, CTSB, CTSD, CTSH, CTSS, CTTN, CXCL1, CXCL2, CXCL3, CXCL5, CYBA, CYLD, DAXX, DCLRE1A, DCN, DDB2, DDIT3, DDIT4, DDX21, DENND4A, DERL1, DFFA, DNAAF19, DNAJA1, DNAJA2, DNAJA3, DNAJA4, DNAJB1, DNAJB11, DNAJB12, DNAJB13, DNAJB14, DNAJB2, DNAJB5, DNAJB6, DNAJB9, DNAJC1, DNAJC10, DNAJC11, DNAJC12, DNAJC13, DNAJC14, DNAJC15, DNAJC16, DNAJC17, DNAJC18, DNAJC19, DNAJC21, DNAJC3, DNAJC4, DNAJC5, DNAJC5B, DNAJC7, DNAJC8, DNAJC9, DNPEP, DUSP1, DYNLL1, E2F1, E2F3, E2F4, EDEM2, EEF1A1, EGR1, EIF2AK2, EIF2S1, EIF5B, ELAVL1, ELK3, EMP1, ENG, EP300, EPCAM, EPHB2, ERCC1, ERCC2, EREG, ESR1, ETS1, ETS2, EXO1, F3, FAF2, FANCA, FANCC, FANCD2, FANCG, FAS, FASLG, FBLN5, FBXO6, FEN1, FGF7, FLNA, FLNB, FN1, FOS, FSTL3, FUBP1, FURIN, GAA, GADD45A, GADD45B, GADD45G, GALNT5, GDF15, GDF5, GLB1, GNAI2, GNAS, GPRC5A, GRB2, GSK3B, GSN, GTF2I, H2AX, HBEGF, HERPUD1, HES1, HEY1, HMOX1, HNRNPAB, HNRNPC, HRAS, HSF1, HSF2, HSF4, HSP90AA1, HSP90AB1, HSP90B1, HSPA14, HSPA1A, HSPA1B, HSPA2, HSPA4, HSPA4L, HSPA5, HSPA8, HSPA9, HSPB1, HSPB2, HSPB6, HSPB7, HSPB8, HSPBAP1, HSPD1, HSPE1, HSPH1, HTT, HUS1, ICAM1, ID1, ID2, ID3, IER3, IFNG, IFRD1, IGF1, IGF1R, IGFBP3, IGFBP5, IGFBP7, IL11, IL15, IL18, IL1A, IL1B, IL6, IL7, ILK, ING1, INHA, INHBA, IRF3, IRF5, IRF7, IRGM, ITGA3, ITGAV, ITGB1, ITGB6, JKAMP, JUN, JUNB, JUP, KCNIP1, KLF10, KLF2, KRAS, KRT18, KRT19, KRT7, KRT8, LAMB3, LAMC2, LEFTY1, LGALS3, LIG1, LITAF, LSM2, LSM6, LSR, LTBP1, LTBP2, LTBP4, LY6S, MAG, MANF, MAP1LC3A, MAP2K1, MAP2K3, MAP2K6, MAP3K7, MAPK14, MAPK8, MBD1, MBD4, MCL1, MCPH1, MDC1, MDM2, MECOM, MFN2, MGMT, MIF, MLH1, MLH3, MMP11, MMP13, MMP14, MMP2, MMP25, MORC3, MPG, MRE11, MSH2, MSH3, MSN, MYC, MYH9, MYL12A, MYL6, NBN, NFIB, NFKB1, NFKBIA, NME1, NOG, NOL3, NOP58, NOTCH1, NOX4, NTHL1, NUPR1, OGG1, OPTN, PA2G4, PARP1, PARP2, PCBP1, PCNA, PDGFA, PDGFB, PDIA2, PDIA3, PDIA4, PDLIM7, PFDN1, PFDN2, PGRMC1, PIGF, PIK3C3, PIK3CA, PLAT, PLAU, PLS3, PLSCR1, PMEPA1, PMS2, POLE, POLH, POLI, PPARA, PPM1D, PPP1R15A, PPP2R2A, PRKCD, PRKDC, PSMA1, PSMA4, PSMA5, PSMA7, PSMB1, PSMB2, PSMB3, PSMB4, PSMB5, PSMB6, PSMC1, PSMC3, PSMD1, PSMD11, PSMD12, PSMD14, PSMD7, PTEN, PTGS2, PTHLH, PTK2, PTK2B, PTTG1, PVR, RAB18, RAB25, RAB6A, RAC1, RAD1, RAD17, RAD18, RAD21, RAD50, RAD51, RAD51C, RAD52, RAD9A, RALB, RAP1A, RARA, RASSF1, RB1, RBL1, RBL2, RBM3, RBPMS, REV1, RHOA, RHOB, RHOC, RNF8, RNH1, RPA1, RPS6KB1, RRAD, RSU1, RUNX1, S100A10, S100A6, S100A7A, S100A8, SAMHD1, SDC1, SERP1, SERP2, SERPINA10, SERPINB2, SERPIND1, SERPINE1, SERPINH1, SHH, SHISA5, SIL1, SIRT1, SKI, SLC25A4, SMAD1, SMAD2, SMAD3, SMAD4, SMAD5, SMAD6, SMAD7, SMC1A, SMC3, SMURF1, SNAI1, SNCA, SOD1, SOD2, SOX4, SP1, SPARC, SPATA2, SPHK1, SQSTM1, SREBF2, SRI, SRSF2, SRSF3, SRSF6, ST3GAL4, STAT1, SUMO1, SYCP2, TAX1BP3, TBX2, TBX3, TCP1, TERF1, TERF2, TGFB1, TGFB1I1, TGFB2, TGFB3, TGFBI, TGFBR1, TGFBR2, TGFBR3, TGFBRAP1, TGIF1, TGM2, THBS1, THPO, TIMP1, TIMP2, TIMP3, TMED2, TMTC4, TNF, TNFRSF10B, TNFRSF11B, TNFRSF12A, TNFRSF1A, TNFSF10, TOPBP1, TOR1A, TP53, TPM1, TPM2, TPM3, TPM4, TRAF1, TRAF2, TRAM1, TSC22D1, TUBA1A, TUBB2A, TWIST1, TXNIP, TXNL4B, TXNRD1, UBXN4, ULK1, UNG, VASP, VCL, VDAC2, VEGFA, VIM, WFS1, WRN, XIAP, XPA, XPC, XRCC1, XRCC2, XRCC3, XRCC6, YBX1, YWHAE, ZWINT, ZYX
Column: jci-133-165612-s128.xlsx-Fig_1D-PNX
Caption: Supporting data values

Genes (598): ABCF1, ABL1, ACTA2, ACTN1, ACVR1, ACVR2A, ACVRL1, AHNAK, AKT1, ALDH1A3, AMHR2, ANGPTL4, ANXA11, ANXA2, APAF1, APEX1, APP, AREG, ARF4, ARPC2, ATF3, ATF4, ATF6, ATG12, ATG16L1, ATG3, ATG5, ATG7, ATG9B, ATM, ATP6V1G2, ATR, ATRX, B2M, BACH1, BAG1, BAG2, BAG3, BAG4, BAG5, BAMBI, BAX, BCL2, BCL2L1, BCL2L11, BDNF, BECN1, BHLHE40, BIRC2, BIRC3, BLM, BMF, BMI1, BMP1, BMP2, BMP3, BMP4, BMP5, BMP7, BMPR1A, BMPR1B, BMPR2, BRCA1, BRCA2, BRD2, BRIP1, BTG1, CALM1, CALR, CAPNS1, CAPRIN1, CASP2, CASP3, CASP6, CASP7, CASP8, CASP9, CCL11, CCL2, CCL20, CCL7, CCL8, CCN1, CCN2, CCNA2, CCNB1, CCND1, CCND2, CCNE1, CCS, CCT2, CCT3, CCT4, CCT5, CCT6A, CCT6B, CCT7, CD40, CD44, CDC25A, CDC25C, CDC6, CDH1, CDK2, CDK4, CDK6, CDKN1A, CDKN1B, CDKN1C, CDKN2A, CDKN2B, CDKN2C, CDKN2D, CEACAM1, CEBPB, CFL1, CFLAR, CHEK1, CHEK2, CITED2, CLDN4, CLIC4, CLU, CNN2, COL1A1, COL1A2, COL3A1, COL4A1, COMMD4, COTL1, COX5A, CREB1, CREB3, CREBBP, CREG1, CRYAB, CSF2, CSRP1, CTNNB1, CTNND1, CTSB, CTSD, CTSH, CTSS, CTTN, CXCL1, CXCL2, CXCL3, CXCL5, CYBA, CYLD, DAXX, DCLRE1A, DCN, DDB2, DDIT3, DDIT4, DDX21, DENND4A, DERL1, DFFA, DNAAF19, DNAJA1, DNAJA2, DNAJA3, DNAJA4, DNAJB1, DNAJB11, DNAJB12, DNAJB13, DNAJB14, DNAJB2, DNAJB5, DNAJB6, DNAJB9, DNAJC1, DNAJC10, DNAJC11, DNAJC12, DNAJC13, DNAJC14, DNAJC15, DNAJC16, DNAJC17, DNAJC18, DNAJC19, DNAJC21, DNAJC3, DNAJC4, DNAJC5, DNAJC5B, DNAJC7, DNAJC8, DNAJC9, DNPEP, DUSP1, DYNLL1, E2F1, E2F3, E2F4, EDEM2, EEF1A1, EGR1, EIF2AK2, EIF2S1, EIF5B, ELAVL1, ELK3, EMP1, ENG, EP300, EPCAM, EPHB2, ERCC1, ERCC2, EREG, ESR1, ETS1, ETS2, EXO1, F3, FAF2, FANCA, FANCC, FANCD2, FANCG, FAS, FBLN5, FBXO6, FEN1, FGF7, FLNA, FLNB, FN1, FOS, FSTL3, FUBP1, FURIN, GAA, GADD45A, GADD45B, GADD45G, GALNT5, GDF15, GDF5, GLB1, GNAI2, GNAS, GPRC5A, GRB2, GSK3B, GSN, GTF2I, H2AX, HBEGF, HERPUD1, HES1, HEY1, HMOX1, HNRNPAB, HNRNPC, HRAS, HSF1, HSF2, HSF4, HSP90AA1, HSP90AB1, HSP90B1, HSPA1A, HSPA1B, HSPA1L, HSPA2, HSPA4, HSPA4L, HSPA5, HSPA8, HSPA9, HSPB1, HSPB2, HSPB6, HSPB8, HSPBAP1, HSPD1, HSPE1, HSPH1, HTT, HUS1, ICAM1, ID1, ID2, ID3, IER3, IFRD1, IGF1, IGF1R, IGFBP3, IGFBP5, IGFBP7, IL11, IL15, IL18, IL1A, IL1B, IL6, IL7, ILK, ING1, INHA, INHBA, IRF3, IRF5, IRF7, IRGM, ITGA3, ITGAV, ITGB1, ITGB6, JKAMP, JUN, JUNB, JUP, KCNIP1, KLF10, KLF2, KRAS, KRT18, KRT19, KRT7, KRT8, LAMB3, LAMC2, LEFTY1, LGALS3, LIG1, LITAF, LSM2, LSM6, LSR, LTBP1, LTBP2, LTBP4, LY6S, MAG, MANF, MAP1LC3A, MAP2K1, MAP2K3, MAP2K6, MAP3K7, MAPK14, MAPK8, MBD1, MBD4, MCL1, MCPH1, MDC1, MDM2, MECOM, MFN2, MGMT, MIF, MLH1, MLH3, MMP10, MMP11, MMP13, MMP14, MMP2, MORC3, MPG, MRE11, MSH2, MSH3, MSN, MYC, MYH9, MYL12A, MYL6, NBN, NFIB, NFKB1, NFKBIA, NME1, NOG, NOL3, NOP58, NOTCH1, NOX4, NTHL1, NUPR1, OGG1, OPTN, PA2G4, PARP1, PARP2, PCBP1, PCNA, PDGFA, PDGFB, PDIA2, PDIA3, PDIA4, PDLIM7, PFDN1, PFDN2, PGRMC1, PIGF, PIK3C3, PIK3CA, PLAT, PLAU, PLS3, PLSCR1, PMEPA1, PMS2, POLE, POLH, POLI, PPARA, PPM1D, PPP1R15A, PPP2R2A, PRKCD, PRKDC, PSMA1, PSMA4, PSMA5, PSMA7, PSMB1, PSMB2, PSMB3, PSMB4, PSMB5, PSMB6, PSMC1, PSMC3, PSMD1, PSMD11, PSMD12, PSMD14, PSMD7, PTEN, PTGS2, PTHLH, PTK2, PTK2B, PTTG1, PVR, RAB18, RAB25, RAB6A, RAC1, RAD1, RAD17, RAD18, RAD21, RAD50, RAD51, RAD51B, RAD51C, RAD52, RAD9A, RALB, RAP1A, RARA, RASSF1, RB1, RBL1, RBL2, RBM3, RBPMS, REV1, RHOA, RHOB, RHOC, RNF8, RNH1, RPA1, RPS6KB1, RRAD, RSU1, RUNX1, S100A10, S100A6, S100A7A, S100A8, SAMHD1, SDC1, SERP1, SERP2, SERPINA10, SERPINB2, SERPIND1, SERPINE1, SERPINH1, SHH, SHISA5, SIL1, SIRT1, SKI, SLC25A4, SMAD1, SMAD2, SMAD3, SMAD4, SMAD5, SMAD6, SMAD7, SMC1A, SMC3, SMURF1, SNAI1, SNCA, SOD1, SOD2, SOX4, SP1, SPARC, SPATA2, SPHK1, SQSTM1, SREBF2, SRI, SRSF2, SRSF3, SRSF6, ST3GAL4, STAT1, SUMO1, SYCP2, TAX1BP3, TBX2, TBX3, TCP1, TERF1, TERF2, TERT, TGFB1, TGFB1I1, TGFB2, TGFB3, TGFBI, TGFBR1, TGFBR2, TGFBR3, TGFBRAP1, TGIF1, TGM2, THBS1, THPO, TIMP1, TIMP2, TIMP3, TMED2, TMTC4, TNF, TNFRSF10B, TNFRSF11B, TNFRSF12A, TNFRSF1A, TNFSF10, TOPBP1, TOR1A, TP53, TPM1, TPM2, TPM3, TPM4, TRAF1, TRAF2, TRAM1, TSC22D1, TUBA1A, TUBB2A, TXNIP, TXNL4B, TXNRD1, UBXN4, ULK1, UNG, VASP, VCL, VDAC2, VEGFA, VIM, WFS1, WRN, XIAP, XPA, XPC, XRCC1, XRCC2, XRCC3, XRCC6, YBX1, YWHAE, ZWINT, ZYX
Column: jci-133-165612-s128.xlsx-Fig_1D-Organoids
Caption: Supporting data values

Paper: PMC10645382 (part 1 of 2)
